Source: Rummagene, which extracts columns of genes from supplementary tables. Genes are given as human symbols even where the study used another organism, and not in the table's order.

Genes (976): ABCA1, ABCB1, ABCC4, ABCC5, ABCG1, ABHD17C, ABHD3, ABR, ABTB2, ABTB3, ACSL4, ACSM3, ACTB, ACTG1, ACTN1, ADAM28, ADARB1, ADCY9, ADGRE2, ADGRE5, ADGRG5, AFF2, AFF3, AHCYL2, AHNAK, AHR, AIG1, AKAP13, AKR1C3, ALCAM, ALDH1A1, ALDH2, AMMECR1, ANGPT1, ANKRD6, ANLN, ANP32E, ANTXR2, ANXA1, ANXA2, AOAH, AP1S3, APBB2, APOLD1, APP, AREG, ARHGAP10, ARHGAP11A, ARHGAP11B, ARHGAP21, ARHGAP25, ARHGAP26, ARHGAP31, ARHGAP32, ARID5B, ARL15, ARL6IP1, ASAP1, ASF1B, ASPM, ATAD2, ATAD5, ATF3, ATF7IP2, ATP10A, ATP10D, ATP11A, ATP2B1, ATP2C1, ATP5IF1, ATP5MC1, ATP5MC3, ATP8B4, AUTS2, AZU1, BAALC, BACH2, BAHCC1, BANK1, BARD1, BASP1, BBS9, BCL2, BEX1, BHLHE40, BID, BIRC5, BLM, BLVRB, BMP2K, BOLA3, BRCA1, BRCA2, BRIP1, BTG2, BUB1, BUB1B, C12orf75, C1QBP, C1QTNF4, CA2, CABLES1, CACNB2, CACNB4, CACYBP, CALCRL, CALM2, CALN1, CALR, CAMK1D, CAMKMT, CARMIL1, CASK, CAST, CAT, CCDC112, CCDC150, CCDC200, CCDC50, CCDC7, CCNA2, CCNB1, CCNB2, CCND3, CCNE2, CCSER1, CCT5, CCT6A, CD44, CD48, CD52, CD63, CD69, CD74, CD79B, CD83, CD96, CDC25C, CDC42BPA, CDC45, CDC6, CDCA4, CDCA5, CDK4, CDKN2D, CDKN3, CDR2, CDT1, CEBPA, CEBPB, CEBPD, CELF2, CENPE, CENPF, CENPH, CENPK, CENPM, CENPN, CENPP, CENPU, CENPW, CENPX, CEP128, CEP152, CFD, CHAF1A, CHEK1, CHRM3, CHST11, CIITA, CIP2A, CIT, CITED2, CITED4, CKS1B, CKS2, CLDN10, CLEC11A, CLEC12A, CLSPN, CLU, CNKSR3, COBLL1, COL23A1, COL24A1, CORO1A, COTL1, CPA3, CPA6, CPPED1, CPQ, CPVL, CRACD, CRADD, CREB5, CRIM1, CRIP1, CRPPA, CRYBG1, CSF2RA, CSF2RB, CSF3R, CSGALNACT1, CSKMT, CST3, CST7, CSTA, CTDSPL, CTNNAL1, CTNNBL1, CTSG, CTSZ, CXCL2, CXCL8, CXCR4, CYB5D2, CYBA, CYP7B1, CYRIA, CYTH3, CYTL1, DAAM1, DAB1, DACH1, DAD1, DAPP1, DCLK2, DDAH1, DDI2, DDIT4, DENND1A, DEPTOR, DFFB, DGKD, DGKH, DHFR, DHRS3, DIAPH2, DIAPH3, DISC1, DIXDC1, DLC1, DLG2, DNA2, DNAH14, DNAJA4, DNAJC6, DNAJC9, DNMT1, DNPH1, DOCK1, DOCK10, DOCK3, DOCK4, DOCK5, DPH6, DPP10, DPYSL3, DSCC1, DST, DTL, DTWD2, DTYMK, DUSP1, DUSP2, DUSP6, DUT, DYNC2H1, DYNLL1, E2F1, ECT2, EEF1B2, EEPD1, EGR1, EIF3A, EIF5A, ELANE, ELL2, ELMO1, ELOVL6, ELOVL7, ELP4, EMILIN2, EMP3, ENPP2, EPB41L2, EPB41L3, EPSTI1, EREG, ERG, ESR1, ETV3, ETV6, EVI5, EXO1, EXOC6B, F13A1, FABP5, FAM107B, FAM13A, FANCA, FANCC, FANCD2, FANCI, FBXL13, FBXL20, FBXO5, FBXW7, FCER1G, FCGRT, FCHSD2, FECH, FEN1, FER, FERMT3, FGD4, FGFR1, FHIT, FHL1, FIGN, FKBP4, FLT3, FNDC3B, FOS, FOSB, FOSL1, FOSL2, FOXM1, FOXO1, FRMD3, FRY, FTH1, FXN, FYB1, GADD45A, GADD45B, GALC, GALNT14, GALNT3, GAPDH, GAS7, GATA2, GCNT2, GINS2, GLRX, GLRX5, GLUL, GMNN, GMPR, GNAI1, GNG2, GNG7, GPC6, GPHN, GRAMD1B, GRB10, GRK3, GRK5, GSN, GSTP1, GTSE1, GXYLT2, GYPC, H1-0, H1-10, H1-2, H1-3, H1-4, H1-5, H2AC11, H2AC12, H2AC16, H2AC17, H2AC20, H2AC6, H2AX, H2AZ1, H3-3B, H3C10, H3C2, H3C4, H4C3, HBB, HBEGF, HCK, HCST, HDAC9, HEBP1, HELLS, HERPUD1, HFM1, HGF, HIP1, HIVEP3, HLA-DPA1, HLA-DPB1, HLA-DQB1, HLA-DRA, HLA-DRB1, HLTF, HMBS, HMGA1, HMGB1, HMGB2, HMGN2, HMGN5, HNRNPA2B1, HNRNPAB, HNRNPLL, HPGDS, HRH2, HSP90AA1, HSP90AB1, HSP90B1, HSPA5, HSPA8, HSPD1, HSPE1, HSPH1, ID1, ID2, IER2, IER3, IFI27, IFI6, IFIT1, IFIT3, IFITM3, IGFBP2, IGFBP7, IGLL1, IKZF2, IL12RB2, IL1RAP, IL7, IMMP2L, INPP4B, IQCJ-SCHIP1, IRF1, ISG15, ISOC2, ITGA9, ITGAL, ITGB2, ITM2C, ITPR2, ITSN1, JAM3, JUN, JUNB, KAZN, KCNQ5, KHDRBS2, KHDRBS3, KIAA0825, KIAA1328, KIAA1958, KIF11, KIF14, KIF15, KIF20B, KIF23, KIF4A, KIT, KLF2, KLF4, KLF6, KLHL13, KNL1, KSR1, KYNU, L3MBTL4, LCP1, LDHA, LDLRAD4, LEPR, LGALS1, LHFPL6, LIG1, LITAF, LMNA, LMNB1, LMO4, LPCAT3, LRIG1, LRMDA, LRRC75A, LRRC8C, LSP1, LST1, LXN, LYAR, LYN, LYZ, MACC1, MAD2L1, MAFF, MAGI3, MAK, MALRD1, MALT1, MAMDC2, MAML2, MAN1A1, MANF, MAP2K1, MAP2K2, MAP3K8, MARCHF3, MARCKS, MARCKSL1, MAST4, MASTL, MBOAT2, MCL1, MCM10, MCM3, MCM4, MCM5, MCM6, MCM7, MCOLN2, MCTP1, MCTP2, MDFIC, MDK, MDM2, MECOM, MED12L, MEF2A, MEF2C, MEIS1, MELK, MGST1, MICOS10, MIF, MIMS2, MINPP1, MKI67, MLLT3, MMRN1, MMS22L, MND1, MNDA, MOB1B, MOB3B, MOK, MPC2, MPO, MPP7, MPST, MRPL12, MRPS34, MS4A3, MT-CO2, MT-CO3, MT-ND5, MT1X, MT2A, MTHFD1L, MTUS2, MXD3, MYADM, MYBL2, MYC, MYO1D, MYO1E, MYO1F, MZB1, NAA38, NAALADL2, NAMPT, NASP, NAV1, NBEA, NCALD, NCAPG, NCAPG2, NCAPH, NDC1, NDC80, NDUFS5, NEDD9, NEGR1, NEK10, NEK2, NETO2, NFIA, NFIL3, NFKB1, NFKBIA, NFKBIZ, NHSL1, NIBAN1, NKAIN2, NKG7, NME1, NME4, NMNAT3, NOP10, NPDC1, NPW, NR4A2, NR4A3, NRG4, NRGN, NUCKS1, NUCLEOLIN, NUF2, NUSAP1, OASL, OAT, ODC1, ORC1, ORC6, OSBPL3, OTULINL, P2RY8, PA2G4, PAG1, PALM2AKAP2, PAM, PARD3, PARD3B, PARP8, PCBP3, PCLAF, PCNA, PCSK5, PDE3B, PDE4B, PDE4D, PDE7A, PDE7B, PDGFD, PDIA6, PDLIM1, PDLIM5, PDZD8, PEAK1, PECAM1, PFN1, PHGDH, PHTF1, PIEZO2, PIK3AP1, PIK3CD, PIK3R1, PIK3R5, PIP4K2A, PIP5K1B, PITPNC1, PKM, PLAC8, PLAGL1, PLAUR, PLCB1, PLCB4, PLD1, PLD4, PLEK, PLIN2, PLXDC2, PMAIP1, POLA1, POLE, POLE2, POLQ, POLR2L, POU2F2, PPIA, PPIF, PPM1H, PPM1L, PPP1R12B, PPP1R16B, PPP1R9A, PPP2R3A, PRAG1, PRAM1, PRC1, PRDX1, PRDX2, PRELID1, PREX2, PRIM2, PRKAR2B, PRKCA, PRKCB, PRKCE, PRKDC, PRKG1, PRKN, PROM1, PRR11, PRR16, PRSS57, PRTN3, PSD3, PSTPIP2, PTGS2, PTK2, PTMA, PTMS, PTPRD, PTPRE, PTPRJ, PTPRM, PTTG1, PUDP, QTMAN, RAB11FIP1, RAB27B, RAB31, RAB32, RAD51, RAD51AP1, RAD51B, RAN, RANBP1, RANBP17, RAP1GAP2, RAPGEF1, RASA3, RASAL2, RASGRP3, RBL1, RBM47, RBPMS, RCAN3, RCSD1, RETN, RETREG1, REXO2, RFX2, RFX3, RFX8, RGCC, RGS18, RGS2, RHEX, RIF1, RIN2, RNASE2, RNASE3, RNF130, RNF220, RNLS, RPL22L1, RPS6KA2, RPS6KA5, RRM1, RRM2, RTTN, RUNX2, RUNX3, S100A10, S100A11, S100A4, S100A6, S100Z, SAE1, SAMD4A, SAMHD1, SAMSN1, SAT1, SBF2, SDF2L1, SDK2, SEC24D, SEL1L3, SELL, SEMA4D, SERPINB1, SERPINB10, SERPINB8, SERPINE2, SFMBT1, SFMBT2, SGPP1, SH3BGRL3, SH3BP5, SHCBP1, SHROOM4, SIPA1L1, SKA3, SKI, SLA, SLC12A6, SLC15A4, SLC16A10, SLC1A3, SLC22A15, SLC24A3, SLC2A1, SLC2A13, SLC2A3, SLC2A5, SLC38A1, SLC39A11, SLC39A8, SLC40A1, SLC43A2, SLC44A1, SLC66A2, SLC7A5, SLC8A1, SLCO3A1, SLCO5A1, SMC1A, SMC2, SMC4, SMIM10, SMIM14, SMIM24, SMYD3, SNCA, SNRPG, SNTB1, SOCS3, SOD1, SORBS1, SORL1, SOS1, SOX4, SPC24, SPC25, SPECC1, SPI1, SPINK2, SPIRE1, SPNS3, SPRED1, SPRED2, SPSB1, SRGAP3, SRGN, SRM, SSX2IP, ST3GAL6, ST6GALNAC3, ST8SIA6, STARD9, STAT1, STAT4, STIL, STK32B, STK33, STMN1, STON2, STOX2, STXBP5, SUCLG2, SUCNR1, SUMF1, SUPT16H, SUPT3H, SVIL, SYNGR1, SYTL3, TACC3, TAF4B, TAFA2, TANC1, TANC2, TASL, TBC1D32, TBC1D8, TCF4, TCF7L2, TENT5A, TESC, TEX14, TFDP1, TFPI, TFRC, TGFB1, TGFBR2, TIGAR, TIMP1, TIPARP, TK1, TLE4, TMEM131L, TMEM141, TMEM14B, TMEM14C, TMEM163, TMEM164, TMPO, TMSB10, TMSB4X, TMTC2, TNFAIP3, TNFAIP8, TNFRSF10C, TNFRSF21, TNFSF13B, TNIK, TOMM40, TOP2A, TOX, TPI1, TPK1, TPM4, TPSAB1, TPST1, TPX2, TRERF1, TRH, TRIM24, TSC22D3, TSPAN14, TSPAN5, TSPOAP1, TST, TTC27, TTC28, TTC7A, TTK, TUBA1A, TUBA1B, TUBA1C, TUBB, TUBB4B, TUBB6, TXK, TXNIP, TYMS, TYROBP, UBAC1, UBASH3B, UBE2C, UBE2E2, UBE2S, UBE2T, UGCG, UGGT2, UHRF1, UNG, UPP1, UROD, VASP, VCL, VEGFA, VIM, VWDE, WDFY3, WDHD1, WDR49, WDR62, WDR76, WRN, WWC2, WWOX, XKR6, XRCC2, YBX1, ZBTB16, ZBTB20, ZC4H2, ZCCHC7, ZEB1, ZEB2, ZFP36, ZFP36L2, ZGRF1, ZHX3, ZMYND8, ZNF331, ZNF367, ZNF438, ZNF704, ZNF804A, ZSWIM5, ZWINT
Column: 41588_2026_2751_MOESM4_ESM.xlsx-Table_S23_-_DEA_NP_IFNa_Active-Supplementary_Table_23_Differential_Gene_Expression_Analysis_-_IFNa-treated_MUT_vs_IFNa-treated_WT

Genes (550): ABCA1, ABCG1, ABHD3, ACSL4, ACSM3, ACTB, ACTG1, ACTN1, ADARB2, ADGRE2, ADGRE5, AFF3, AHCYL2, AHR, AKAP12, AKAP13, ALCAM, ALOX5, AMMECR1, ANP32E, ANTXR2, APOLD1, APP, AREG, ARHGAP21, ARHGAP25, ARHGAP26, ARID5B, ARL15, ARL6IP1, ARPP21, ASAP1, ATAD2, ATAD5, ATF7IP2, ATP10A, ATP10D, ATP2B1, ATP2C1, ATP5IF1, ATP5MC1, ATP5MC3, AUTS2, BAALC, BACH2, BAHCC1, BANK1, BARD1, BID, BLK, BLM, BLNK, BMP2K, BTG2, C12orf75, C1QBP, C1QTNF4, CACYBP, CALM2, CALR, CAMK1D, CAMK2D, CAMKMT, CARD11, CASK, CAST, CAT, CCDC50, CCND3, CCT5, CCT6A, CD22, CD24, CD44, CD48, CD52, CD63, CD69, CD74, CD79A, CD79B, CD83, CD9, CD96, CDKN1A, CDKN2D, CDR2, CELF2, CENPF, CENPH, CENPP, CENPU, CENPX, CEP128, CHAF1A, CHST11, CIITA, CITED2, CITED4, CKS2, CLEC11A, CLSTN2, CMTM8, COBLL1, COL24A1, COL5A1, CORO1A, CPPED1, CPQ, CRADD, CREB5, CRIM1, CRIP1, CRYBG1, CSGALNACT1, CTNNAL1, CTNNBL1, CXCR4, CYBA, CYGB, CYRIA, CYTH3, DACH1, DAD1, DAPP1, DDI2, DDIT4, DENND1A, DGKD, DIAPH2, DLGAP2, DNMT1, DNTT, DOCK10, DUSP1, DUT, DYNLL1, EBF1, EEF1B2, EIF3A, EIF5A, ELL2, ELMO1, ELP4, EMILIN2, EMP3, ENPP2, EPB41L2, EPSTI1, ERG, ESR1, ETV6, EVI5, EXOC6B, F13A1, FABP5, FAM107B, FAM13A, FAM171A1, FAM43A, FANCI, FBXL20, FBXW7, FCHSD2, FER, FERMT3, FGFR1, FHIT, FHL1, FLT3, FNDC3B, FOS, FOXO1, FTH1, GADD45A, GADD45B, GALNT14, GALNT3, GAPDH, GAS7, GCNT2, GLRX, GLRX5, GLUL, GNAI1, GNG11, GNG2, GNG7, GPHN, GPR137C, GPR176, GRAMD1B, GRB10, GRK3, GRK5, GSTP1, GYPC, H1-0, H1-10, H1-2, H1-3, H1-4, H2AC20, H2AC6, H2AZ1, H3-3B, H4C3, HBB, HELLS, HERPUD1, HHIP, HIP1, HIVEP3, HLA-DPA1, HLA-DPB1, HLA-DQA1, HLA-DQB1, HLA-DRA, HLA-DRB1, HMGA1, HMGB1, HMGB2, HMGN2, HNRNPA2B1, HNRNPAB, HSP90AA1, HSP90AB1, HSP90B1, HSPA5, HSPA8, HSPD1, HSPE1, ID2, ID3, IER2, IFI27, IFI6, IFIT3, IFITM3, IGF2R, IGFBP7, IGLL1, IMMP2L, INPP4B, IRF1, IRF4, ISG15, ITM2C, ITPR2, JUN, JUNB, KCNQ5, KIAA1328, KIF20B, KLF2, KLF6, KNL1, KSR1, L3MBTL4, LCN6, LCP1, LDHA, LDLRAD4, LEF1, LITAF, LMNB1, LMO4, LRFN2, LRIG1, LRRC8C, LST1, LTB, MALT1, MAML2, MAN1A1, MANF, MAP2K1, MAP2K2, MAP3K8, MARCHF3, MARCKS, MARCKSL1, MASTL, MBOAT2, MCL1, MCM7, MCTP1, MCTP2, MDFIC, MDK, MDM2, MED12L, MEF2A, MEF2C, MICOS10, MIF, MME, MND1, MOB1B, MPC2, MPP7, MPST, MRPL12, MRPS34, MT-CO2, MT-CO3, MT-ND5, MT1X, MT2A, MTHFD1L, MXD3, MYADM, MYBL2, MYLK, MZB1, NAA38, NAMPT, NASP, NAV1, NBEA, NDUFS5, NEIL1, NFKB1, NFKBIA, NFKBIZ, NIBAN1, NIBAN3, NME1, NME4, NOP10, NOS1AP, NPY, NRXN3, NUCKS1, NUCLEOLIN, NUSAP1, ODC1, OSBPL3, P2RY14, P2RY8, PA2G4, PAG1, PALM2AKAP2, PAM, PARD3, PARP8, PAX5, PCDH9, PCLAF, PDE4B, PDE4D, PDE7A, PDIA6, PDLIM1, PDZD8, PEAK1, PECAM1, PFN1, PHTF1, PIK3AP1, PIK3CD, PIK3R1, PIK3R5, PIP4K2A, PITPNC1, PKM, PLAC8, PLCB1, PLCB4, PLIN2, PLXDC2, PMAIP1, POLA1, POLE, POLR2L, POU2AF1, PPIA, PPM1L, PPP1R12B, PPP1R16B, PRC1, PRDX1, PRDX2, PRELID1, PRIM2, PRKCB, PRKCE, PRKDC, PRSS57, PSD3, PTK2, PTMA, PTMS, PTPRD, PTPRE, PTTG1, PXDN, QTMAN, RAB11FIP1, RAD51B, RAG1, RAN, RANBP1, RAP1GAP2, RAPGEF1, RAPGEF5, RASA3, RBMS3, RCSD1, RETREG1, REXO2, RFX3, RGS2, RHOB, RIF1, RNF130, RNF220, RPL22L1, RPS6KA5, RTTN, RUBCNL, RUNX2, S100A4, S100A6, SAE1, SAMD4A, SAT1, SBF2, SCPEP1, SDF2L1, SDK2, SEC24D, SEMA4D, SEMA6A, SERPINB1, SERPINB9, SFMBT1, SFMBT2, SH2D4B, SH3BGRL3, SH3RF3, SLC12A6, SLC2A5, SLC38A1, SLC39A11, SLC39A8, SLC43A2, SLC44A1, SLC66A2, SLC8A1, SLC9A9, SMC1A, SMC4, SMIM14, SMIM24, SMYD3, SNRPG, SNTB1, SNX25, SOD1, SORL1, SOS1, SOX4, SPI1, SPRED2, SPTA1, SRM, ST3GAL6, ST6GALNAC3, STARD9, STAT1, STK32B, STK33, STMN1, STXBP5, SUCLG2, SUMF1, SUPT16H, SUPT3H, SYNGR1, TACC3, TAF4B, TAFA2, TBC1D32, TCF4, TCF7L2, TEX14, TFRC, TGFB1, TGFBR2, TIGAR, TIPARP, TLE1, TLE4, TMEM131L, TMEM141, TMEM14B, TMEM14C, TMEM164, TMPO, TMSB10, TMSB4X, TNFAIP3, TNFRSF21, TOMM40, TOX, TPI1, TPM4, TRERF1, TRIM24, TSC22D3, TSPAN14, TTC27, TTC7A, TUBA1A, TUBA1B, TUBA4A, TUBB, TUBB4B, TUBB6, TXNIP, UBASH3B, UBE2E2, UBE2S, UGCG, UHRF1, UROD, UST, VCL, VIM, VPREB1, VPREB3, WDFY3, WDR49, WNT9A, WRN, WWOX, YBX1, ZBTB20, ZC4H2, ZCCHC7, ZEB1, ZEB2, ZFP36, ZFP36L1, ZFP36L2, ZHX3, ZMYND8, ZNF367, ZNF704
Column: 41588_2026_2751_MOESM4_ESM.xlsx-Table_S23_-_DEA_Small_PreB_IFNa-Supplementary_Table_23_Differential_Gene_Expression_Analysis_-_IFNa-treated_MUT_vs_IFNa-treated_WT

Genes (1051): ABCA1, ABCB1, ABCC4, ABCG1, ABHD17C, ABHD3, ABR, ABTB2, ABTB3, ACSL4, ACSM3, ACTB, ACTG1, ACTN1, ADAM19, ADAM28, ADARB1, ADCY9, ADGRE2, ADGRE5, ADGRG5, AFF3, AHCYL2, AHNAK, AHR, AHRR, AIG1, AK5, AKAP13, AKAP19, AKAP6, ALCAM, ALDH2, ALOX5, ALOX5AP, AMMECR1, ANKH, ANKRD6, ANLN, ANP32E, ANTXR2, ANXA1, ANXA2, AOAH, AP1S3, APBA1, APBB2, APOC1, APOLD1, APP, AREG, ARHGAP10, ARHGAP11A, ARHGAP11B, ARHGAP21, ARHGAP25, ARHGAP26, ARHGAP31, ARHGAP32, ARHGAP42, ARID5B, ARL15, ARL4C, ARL6IP1, ARSI, ASAP1, ASF1B, ASPM, ATAD2, ATAD5, ATF3, ATF7IP2, ATP10A, ATP10D, ATP11A, ATP2B1, ATP2C1, ATP5IF1, ATP5MC1, ATP5MC3, ATP8B4, AURKB, AUTS2, AXL, AZU1, BAALC, BACH2, BAHCC1, BANK1, BARD1, BASP1, BBS9, BCAR3, BCL2, BHLHE40, BICC1, BID, BIRC5, BLM, BLNK, BLVRB, BMP2K, BOLA3, BRCA1, BRCA2, BRIP1, BTG2, BUB1, BUB1B, C11orf96, C12orf75, C1QBP, CA2, CACNA2D3, CACNB2, CACNB4, CACYBP, CADM1, CALCRL, CALM2, CALR, CAMK1D, CAMK2D, CAMKMT, CARD11, CARMIL1, CASK, CAST, CAT, CCDC112, CCDC150, CCDC200, CCDC50, CCDC7, CCL3, CCL3L1, CCNA2, CCNB1, CCNB2, CCND3, CCNE2, CCSER1, CCT5, CCT6A, CD22, CD36, CD44, CD48, CD52, CD63, CD69, CD74, CD79B, CD83, CD86, CD9, CDC20, CDC25C, CDC42BPA, CDC45, CDC6, CDCA2, CDCA3, CDCA4, CDCA5, CDCA8, CDK1, CDK4, CDKN1A, CDKN1C, CDKN2D, CDKN3, CDR2, CDS1, CDT1, CEBPA, CEBPB, CEBPD, CELF2, CENPA, CENPE, CENPF, CENPH, CENPK, CENPM, CENPN, CENPP, CENPU, CENPW, CENPX, CEP112, CEP128, CEP152, CEP55, CES1, CFD, CHAF1A, CHEK1, CHRM3, CHST11, CIB2, CIITA, CIP2A, CIT, CITED2, CITED4, CKAP2L, CKB, CKS1B, CKS2, CLEC10A, CLEC11A, CLEC12A, CLEC4C, CLEC7A, CLECL1, CLSPN, CMTM8, COL24A1, CORO1A, COTL1, CPED1, CPM, CPPED1, CPQ, CPVL, CRACD, CRADD, CREB5, CRIM1, CRIP1, CRYBG1, CSF2RA, CSF2RB, CSF3R, CSGALNACT1, CSKMT, CST3, CST7, CSTA, CTDSPL, CTNNAL1, CTNNBL1, CTSG, CTSH, CTSV, CTSZ, CXCL8, CXCR4, CYB5D2, CYBA, CYBB, CYRIA, CYTH3, CYTH4, DAAM1, DACH1, DAD1, DAPP1, DDI2, DDIT4, DENND1A, DEPDC1, DGKD, DHFR, DHRS3, DIAPH2, DIAPH3, DISC1, DLGAP5, DNA2, DNAJC6, DNAJC9, DNMT1, DNPH1, DOCK1, DOCK10, DOCK4, DOCK5, DPH6, DSCC1, DST, DTL, DTNA, DTWD2, DTX4, DTYMK, DUSP1, DUSP2, DUSP4, DUSP5, DUSP6, DUT, DYNLL1, E2F1, E2F2, E2F7, E2F8, ECE1, ECT2, EEF1B2, EEPD1, EGR1, EIF3A, EIF5A, ELL2, ELMO1, ELP4, EMILIN2, EMP1, EMP3, ENHO, ENOX1, ENPP2, ENTPD1, EPB41L2, EPB41L3, EPHB1, EPS8, EPSTI1, EREG, ESCO2, ESR1, ETV3, ETV6, EVI5, EXO1, EXOC6B, EXT1, FABP5, FAM107B, FAM111B, FAM13A, FAM20C, FANCA, FANCC, FANCD2, FANCI, FBXL20, FBXO5, FBXW7, FCER1A, FCER1G, FCGRT, FCHSD2, FCN1, FECH, FEN1, FER, FERMT3, FGD4, FGFR1, FGL2, FGR, FHIP1A, FHIT, FHL1, FKBP4, FLT3, FMN1, FNDC3B, FOS, FOSB, FOSL1, FOSL2, FOXM1, FOXO1, FRY, FTH1, FXN, FYB1, GADD45A, GADD45B, GALC, GALNT3, GAPDH, GAS7, GCNT2, GINS2, GLRX, GLRX5, GLUL, GMNN, GMPR, GNAI1, GNG2, GNG7, GPAT3, GPHN, GPR183, GPRIN3, GRAMD1B, GRK3, GSN, GSTP1, GTSE1, GYPC, H1-0, H1-1, H1-10, H1-2, H1-3, H1-4, H1-5, H2AC11, H2AC12, H2AC13, H2AC14, H2AC16, H2AC17, H2AC20, H2AC6, H2AX, H2AZ1, H2BC9, H3-3B, H3C10, H3C2, H3C4, H3C7, H3C8, H4C3, H4C8, HAVCR2, HBB, HBEGF, HCK, HCST, HDAC9, HEBP1, HELLS, HERPUD1, HIP1, HIVEP3, HJURP, HLA-DPA1, HLA-DPB1, HLA-DQA1, HLA-DQB1, HLA-DRA, HLA-DRB1, HLTF, HMBS, HMGA1, HMGB1, HMGB2, HMGN2, HMGN5, HMMR, HNRNPA2B1, HNRNPAB, HNRNPLL, HRH2, HSP90AA1, HSP90AB1, HSP90B1, HSPA1A, HSPA5, HSPA8, HSPD1, HSPE1, HSPH1, ICAM1, ID2, IER2, IER3, IFI27, IFI30, IFI6, IFITM3, IGF2R, IGFBP2, IGFBP7, IGSF6, IL10RA, IL1B, IL1RAP, IL7, IMMP2L, INCENP, INPP4B, IPCEF1, IQCJ-SCHIP1, IQGAP3, IRF1, IRF4, IRF8, ISG15, ISOC2, ITGA9, ITGAL, ITGAX, ITGB2, ITGB7, ITGB8, ITM2C, ITPR2, ITSN1, JAM3, JAML, JAZF1, JCHAIN, JUN, JUNB, KCNE5, KCNK10, KCNK6, KCNQ5, KHDRBS2, KIAA0825, KIAA1328, KIAA1958, KIF11, KIF14, KIF15, KIF18B, KIF20B, KIF23, KIF2C, KIF4A, KIFC1, KIT, KLF2, KLF4, KLF6, KNL1, KSR1, KYNU, L3MBTL4, LCP1, LDHA, LDLRAD4, LGALS1, LGALS2, LGALS3, LGMN, LHFPL6, LIG1, LILRA4, LILRB4, LITAF, LMNA, LMNB1, LMO4, LPCAT3, LRIG1, LRMDA, LRP1B, LRRC75A, LRRC8C, LSP1, LST1, LTB, LY86, LYAR, LYN, LYZ, MACC1, MAD2L1, MAFF, MAGI3, MAK, MALT1, MAML2, MAN1A1, MANF, MAP2K1, MAP2K2, MAP3K8, MARCHF1, MARCHF3, MARCKS, MARCKSL1, MAST4, MASTL, MB21D2, MBOAT2, MCL1, MCM10, MCM3, MCM4, MCM5, MCM6, MCM7, MCOLN2, MCTP1, MCTP2, MDFIC, MDK, MDM2, MED12L, MEF2A, MEF2C, MEIS1, MELK, MGST1, MICAL2, MICOS10, MIF, MKI67, MLLT3, MMRN1, MMS22L, MND1, MNDA, MOB1B, MOB3B, MOK, MPC2, MPEG1, MPO, MPP7, MPST, MRPL12, MRPS34, MS4A6A, MT-CO2, MT-CO3, MT-ND5, MT1X, MT2A, MTHFD1L, MTSS1, MXD3, MYADM, MYBL2, MYC, MYO1D, MYO1E, MYO1F, MYOF, MZB1, NAA38, NAALADL2, NAMPT, NASP, NAV1, NBEA, NCALD, NCAM1, NCAPG, NCAPG2, NCAPH, NDC1, NDC80, NDUFS5, NEDD4L, NEDD9, NEGR1, NEK2, NETO2, NFIL3, NFKB1, NFKBIA, NFKBIZ, NHSL1, NIBAN1, NIBAN3, NID1, NKG7, NME1, NME4, NOP10, NPW, NR4A1, NR4A2, NR4A3, NRG4, NRGN, NUCKS1, NUCLEOLIN, NUF2, NUSAP1, OASL, OAT, ODC1, ORC1, ORC6, OSBPL3, OTULINL, P2RY14, P2RY6, P2RY8, P3H2, PA2G4, PAG1, PALD1, PALM2AKAP2, PAM, PARP8, PCBP3, PCED1B, PCLAF, PCNA, PCSK5, PDE3B, PDE4A, PDE4B, PDE4D, PDE7A, PDIA6, PDLIM1, PDLIM5, PDZD8, PEAK1, PECAM1, PFN1, PHGDH, PHLDA2, PHTF1, PIK3AP1, PIK3CD, PIK3R1, PIK3R5, PIP4K2A, PITPNC1, PKIA, PKM, PLAC8, PLAGL1, PLAUR, PLCB1, PLD1, PLD4, PLEK, PLIN2, PLK1, PLK2, PLXDC2, PMAIP1, POLA1, POLE, POLE2, POLQ, POLR2L, POU2F2, PPIA, PPIF, PPM1H, PPM1L, PPP1R12B, PPP1R14A, PPP1R16B, PPP2R3A, PRAG1, PRAM1, PRC1, PRDX1, PRDX2, PRELID1, PRIM2, PRKAR2B, PRKCA, PRKCB, PRKCE, PRKDC, PROC, PRR11, PRSS57, PRTFDC1, PSD3, PSTPIP2, PTK2, PTMA, PTMS, PTPRE, PTPRJ, PTPRM, PTPRS, PTTG1, PUDP, QTMAN, RAB11FIP1, RAB31, RAB32, RACGAP1, RAD51, RAD51AP1, RAD51B, RAN, RANBP1, RANBP17, RAP1GAP2, RAPGEF1, RASA3, RASAL2, RASGRP3, RASSF8, RBL1, RBM47, RCAN3, RCSD1, RETN, RETREG1, REXO2, RFX2, RFX3, RFX8, RGCC, RGL1, RGS1, RGS18, RGS2, RHBDL3, RHEX, RHOB, RIF1, RNASE2, RNASE3, RNF130, RNF220, RNLS, RPL22L1, RPS6KA2, RPS6KA5, RRM1, RRM2, RTN1, RTTN, RUBCNL, RUNX2, RUNX3, S100A10, S100A11, S100A4, S100A6, S100A8, S100A9, S100Z, SACK1D, SAE1, SAMHD1, SAMSN1, SAT1, SBF2, SCPEP1, SCT, SDF2L1, SDK2, SEC24D, SEL1L3, SELL, SEMA3C, SEMA4D, SERPINB1, SERPINB8, SERPINB9, SFMBT1, SFMBT2, SGPP1, SH3BGRL3, SH3BP5, SHCBP1, SIGLEC6, SIPA1L1, SIPA1L2, SKA3, SKI, SLA, SLAMF7, SLC12A6, SLC15A4, SLC1A3, SLC22A15, SLC2A1, SLC2A13, SLC2A3, SLC38A1, SLC39A11, SLC39A8, SLC41A2, SLC43A2, SLC44A1, SLC66A2, SLC7A11, SLC7A5, SLC8A1, SLC9A9, SLCO3A1, SMC1A, SMC2, SMC4, SMIM14, SMIM24, SMYD3, SNCA, SNRPG, SNTB1, SOCS3, SOD1, SORL1, SOS1, SOX4, SPC24, SPC25, SPECC1, SPI1, SPIB, SPINK2, SPIRE1, SPNS3, SPRED1, SPRED2, SRGAP3, SRGN, SRM, SSX2IP, ST14, ST18, ST3GAL6, STARD9, STAT1, STAT4, STIL, STK33, STMN1, STS, STXBP5, SUCLG2, SULF2, SUMF1, SUPT16H, SUPT3H, SVIL, SYCP2L, SYNGR1, SYTL3, TACC3, TAF4B, TAFA2, TAMALIN, TANC1, TANC2, TASL, TBC1D12, TBC1D32, TBC1D8, TCF4, TCF7L2, TENT5A, TESC, TEX14, TFDP1, TFPI, TFRC, TGFB1, TGFBI, TGFBR2, THBD, TIAM1, TIGAR, TIMP1, TIPARP, TK1, TLE4, TMEM131L, TMEM141, TMEM14B, TMEM14C, TMEM163, TMEM164, TMPO, TMSB10, TMSB4X, TMTC2, TNFAIP3, TNFAIP8, TNFRSF21, TNFSF13B, TNNI2, TOMM40, TOP2A, TOX, TPI1, TPK1, TPM1, TPM4, TPST1, TPX2, TRERF1, TRIM24, TROAP, TSC22D3, TSPAN14, TSPOAP1, TST, TTC27, TTC28, TTC7A, TTK, TUBA1A, TUBA1B, TUBA1C, TUBA4A, TUBB, TUBB2A, TUBB4B, TUBB6, TXK, TXNIP, TYMS, TYROBP, UBAC1, UBASH3B, UBE2C, UBE2E2, UBE2S, UBE2T, UGCG, UGGT2, UHRF1, UNG, UPP1, UROD, UST, VASP, VCAN, VCL, VDR, VEGFA, VIM, WDFY3, WDHD1, WDR49, WDR62, WDR76, WNT2B, WNT9A, WRN, WWOX, XRCC2, YBX1, ZBTB20, ZCCHC7, ZEB1, ZEB2, ZFP36, ZFP36L1, ZFP36L2, ZFYVE28, ZGRF1, ZHX3, ZMYND8, ZNF331, ZNF367, ZNF438, ZNF503, ZNF704, ZNF804A, ZSWIM5, ZWINT
Column: 41588_2026_2751_MOESM4_ESM.xlsx-Table_S23_-_DEAcDCP_IFNa_Active-Supplementary_Table_23_Differential_Gene_Expression_Analysis_-_IFNa-treated_MUT_vs_IFNa-treated_WT

Genes (942): ABCA1, ABCB1, ABCC4, ABCG1, ABHD17C, ABHD3, ABR, ABTB3, ACSL4, ACSM3, ACTB, ACTG1, ACY3, ADAM19, ADAM28, ADARB1, ADCY9, ADGRE2, ADGRE5, ADGRG5, ADGRL3, AFF3, AHCYL2, AHNAK, AHR, AKAP13, AKR1C3, ALCAM, ALDH2, ALOX5AP, AMMECR1, ANGPT1, ANGPT2, ANKH, ANLN, ANP32E, ANTXR2, ANXA1, ANXA2, AP1S3, APOLD1, APP, AREG, ARHGAP10, ARHGAP11A, ARHGAP11B, ARHGAP21, ARHGAP24, ARHGAP25, ARHGAP26, ARHGAP31, ARHGAP32, ARHGAP42, ARID5B, ARL15, ARL4C, ARL6IP1, ARSI, ASAP1, ASF1B, ASPM, ATAD2, ATAD5, ATF3, ATF7IP2, ATP10A, ATP10D, ATP11A, ATP2B1, ATP2C1, ATP5IF1, ATP5MC1, ATP5MC3, ATP8B4, AURKB, AUTS2, BAALC, BACH2, BAHCC1, BANK1, BARD1, BASP1, BBS9, BCAR3, BCL2, BHLHE40, BID, BIRC5, BLM, BLNK, BLVRB, BMP2K, BOLA3, BRCA1, BRCA2, BRIP1, BTG2, BUB1, BUB1B, C12orf75, C1QBP, CACNB4, CACYBP, CALCRL, CALM2, CALR, CAMK1D, CAMKMT, CARD11, CARMIL1, CASK, CAST, CAT, CCDC112, CCDC150, CCDC200, CCDC50, CCDC7, CCNA2, CCNB1, CCNB2, CCND3, CCNE2, CCSER1, CCT5, CCT6A, CD36, CD44, CD48, CD52, CD63, CD69, CD74, CD83, CDC20, CDC25C, CDC42BPA, CDC45, CDC6, CDCA2, CDCA3, CDCA4, CDCA5, CDCA8, CDK1, CDK4, CDKN1A, CDKN2D, CDKN3, CDR2, CDT1, CELF2, CENPA, CENPE, CENPF, CENPH, CENPK, CENPM, CENPN, CENPP, CENPU, CENPW, CENPX, CEP112, CEP128, CEP152, CEP55, CHAF1A, CHEK1, CHST11, CIB2, CIITA, CIP2A, CIT, CITED2, CITED4, CKAP2L, CKS1B, CKS2, CLEC11A, CLEC12A, CLEC4C, CLECL1, CLNK, CLSPN, CMTM8, CNKSR3, COBLL1, COL24A1, CORO1A, COTL1, CPED1, CPPED1, CPQ, CRACD, CRADD, CREB5, CRIM1, CRIP1, CRYBG1, CSF2RA, CSF2RB, CSGALNACT1, CSKMT, CST3, CTDSPL, CTNNAL1, CTNNBL1, CTSZ, CUBN, CUX2, CXCR4, CYBA, CYBB, CYP46A1, CYRIA, CYTH3, CYTH4, DAAM1, DACH1, DAD1, DAPK2, DAPP1, DCLK2, DDI2, DDIT4, DENND1A, DGKD, DHFR, DIAPH2, DIAPH3, DISC1, DLGAP5, DNA2, DNAJC6, DNAJC9, DNMT1, DNPH1, DNTT, DOCK1, DOCK10, DOCK3, DOCK5, DPH6, DSCC1, DST, DTL, DTWD2, DTX4, DTYMK, DUSP1, DUSP5, DUSP6, DUT, DYNLL1, E2F1, E2F2, E2F7, E2F8, ECE1, ECT2, EEF1B2, EEPD1, EIF3A, EIF5A, ELL2, ELMO1, ELP4, EMILIN2, EMP1, EMP3, ENPP2, EPB41L2, EPB41L3, EPHB1, EPSTI1, ESCO2, ESR1, ETV3, ETV6, EVI5, EXO1, EXOC6B, EXT1, FABP5, FAM107B, FAM111B, FAM13A, FANCA, FANCC, FANCD2, FANCI, FBXL20, FBXO5, FBXW7, FCER1A, FCER1G, FCGRT, FCHSD2, FCRLA, FECH, FEN1, FER, FERMT3, FGF13, FHIP1A, FHIT, FHL1, FKBP4, FLT3, FMN1, FNDC3B, FOS, FOSB, FOSL1, FOSL2, FOXM1, FOXO1, FRY, FTH1, FYB1, GADD45A, GADD45B, GALC, GALNT3, GAPDH, GAS7, GCNT2, GINS2, GLRX, GLRX5, GLT1D1, GLUL, GMNN, GMPR, GNAI1, GNG2, GNG7, GPHN, GPR137C, GPR155, GPR183, GPRIN3, GRAMD1B, GRIP1, GRK3, GSN, GSTP1, GTSE1, GXYLT2, GYPC, GZMB, H1-0, H1-10, H1-2, H1-3, H1-4, H1-5, H2AC11, H2AC12, H2AC13, H2AC14, H2AC16, H2AC17, H2AC20, H2AC6, H2AX, H2AZ1, H2BC9, H3-3B, H3C10, H3C2, H3C3, H3C4, H3C7, H3C8, H4C3, H4C8, HBB, HCK, HCST, HDAC9, HEBP1, HELLS, HERPUD1, HES6, HIP1, HIVEP3, HJURP, HLA-DPA1, HLA-DPB1, HLA-DQA1, HLA-DQB1, HLA-DRA, HLA-DRB1, HLTF, HMGA1, HMGB1, HMGB2, HMGN2, HMGN5, HMMR, HNRNPA2B1, HNRNPAB, HS3ST1, HSP90AA1, HSP90AB1, HSP90B1, HSPA5, HSPA8, HSPD1, HSPE1, HSPH1, ICAM1, ID2, IER2, IFI27, IFI6, IFIT2, IGF2R, IGFBP7, IGLL1, IKZF2, IL10RA, IL1RAP, IMMP2L, INCENP, INPP4B, IRF1, IRF4, IRF8, ISG15, ISOC2, ITGA9, ITGAL, ITGB2, ITGB7, ITGB8, ITM2C, ITPR2, JAML, JAZF1, JCHAIN, JUN, JUNB, KCNK1, KCNK10, KCNQ5, KHDRBS2, KIAA0825, KIAA1328, KIAA1958, KIF11, KIF14, KIF15, KIF18B, KIF20B, KIF23, KIF2C, KIF4A, KIFC1, KIT, KLF2, KLF4, KLF6, KLHL13, KNL1, KSR1, KYNU, L3MBTL4, LCP1, LDHA, LDLRAD4, LEPR, LGALS1, LGMN, LHFPL6, LIG1, LILRA4, LILRB4, LITAF, LMNA, LMNB1, LMO4, LPAR1, LPCAT3, LRIG1, LRMDA, LRRC26, LRRC75A, LRRC8C, LSP1, LST1, LTB, LY86, LYAR, LYN, MAD2L1, MALRD1, MALT1, MAML2, MAN1A1, MANF, MAP2K1, MAP2K2, MAP3K8, MARCHF1, MARCHF3, MARCKS, MARCKSL1, MASTL, MBOAT2, MCL1, MCM10, MCM3, MCM4, MCM5, MCM6, MCM7, MCOLN2, MCTP1, MCTP2, MDFIC, MDK, MDM2, MED12L, MEF2A, MEF2C, MEIS1, MELK, MICOS10, MIF, MKI67, MLLT3, MMRN1, MMS22L, MND1, MOB1B, MOB3B, MPC2, MPEG1, MPST, MRPL12, MRPS34, MT-CO2, MT-CO3, MT-ND5, MT1X, MT2A, MTHFD1L, MXD3, MYADM, MYBL2, MYLK, MYO1D, MYO1E, MYO1F, MZB1, NAA38, NAALADL2, NAMPT, NASP, NAV1, NBEA, NCAPG, NCAPG2, NCAPH, NDC1, NDC80, NDUFS5, NEDD4L, NEDD9, NEGR1, NEK2, NFIL3, NFKB1, NFKBIA, NFKBIZ, NHSL1, NIBAN1, NIBAN3, NKG7, NME1, NME4, NOP10, NR4A1, NR4A3, NRG4, NRGN, NRP1, NUCKS1, NUCLEOLIN, NUF2, NUSAP1, OAT, ODC1, ORC1, ORC6, OSBPL3, OTULINL, P2RY14, P2RY6, P2RY8, P3H2, PA2G4, PACSIN1, PAG1, PALD1, PALM2AKAP2, PAM, PARD3, PARP8, PBK, PCDH9, PCED1B, PCLAF, PCNA, PDE3B, PDE4B, PDE4D, PDE5A, PDE7A, PDIA6, PDLIM1, PDLIM5, PDZD8, PEAK1, PECAM1, PFN1, PHEX, PHGDH, PHLDB2, PHTF1, PIK3AP1, PIK3CD, PIK3R1, PIK3R5, PIP4K2A, PIP5K1B, PITPNC1, PKIA, PKM, PLAC8, PLAGL1, PLAUR, PLCB1, PLCB4, PLD4, PLEK, PLIN2, PLXDC2, PLXNA4, PMAIP1, POLA1, POLE, POLE2, POLQ, POLR2L, POU2F2, PPIA, PPIF, PPM1H, PPM1L, PPP1R12B, PPP1R14A, PPP1R14C, PPP1R16B, PPP2R3A, PRAG1, PRAM1, PRC1, PRDX1, PRDX2, PRELID1, PRIM2, PRKAR2B, PRKCA, PRKCB, PRKCE, PRKDC, PROC, PRR11, PRSS57, PSTPIP2, PTK2, PTMA, PTMS, PTPRE, PTPRJ, PTPRM, PTPRS, PTTG1, PUDP, QTMAN, RAB11FIP1, RAB27B, RAB31, RACGAP1, RAD51, RAD51AP1, RAD51B, RAN, RANBP1, RANBP17, RAP1GAP2, RAPGEF1, RASA3, RASD1, RBL1, RBM47, RBPMS, RCAN3, RCSD1, RETREG1, REXO2, RFX2, RFX3, RGCC, RGL1, RGS1, RGS2, RHEX, RIF1, RNF130, RNF220, RNLS, RPL22L1, RPS6KA2, RPS6KA5, RRM1, RRM2, RTKN2, RTTN, RUBCNL, RUNX2, RUNX3, S100A10, S100A4, S100A6, SACK1D, SAE1, SAMD12, SAMHD1, SAT1, SBF2, SCPEP1, SCT, SDF2L1, SDK2, SEC24D, SEL1L3, SELL, SEMA3C, SEMA4D, SERPINB1, SERPINB8, SERPINB9, SERPINE2, SETBP1, SFMBT1, SFMBT2, SGPP1, SH3BGRL3, SH3BP5, SH3RF3, SHCBP1, SHD, SIGLEC6, SIPA1L1, SIPA1L2, SKA3, SKI, SLC12A6, SLC15A4, SLC2A1, SLC2A13, SLC35F3, SLC38A1, SLC39A11, SLC39A8, SLC41A2, SLC43A2, SLC44A1, SLC66A2, SLC7A11, SLC7A5, SLC8A1, SLCO3A1, SMC1A, SMC2, SMC4, SMIM14, SMIM24, SMPD3, SMYD3, SNCA, SNRPG, SNTB1, SOD1, SORL1, SOS1, SOX4, SPC24, SPC25, SPECC1, SPI1, SPIB, SPINK2, SPNS3, SPRED2, SPSB1, SRGN, SRM, SSX2IP, ST14, STARD9, STAT1, STAT4, STIL, STK32B, STMN1, STXBP5, SULF2, SUMF1, SUPT16H, SUPT3H, SVIL, SYCP2L, SYNE2, SYNGR1, TACC3, TAF4B, TAFA2, TAMALIN, TANC1, TANC2, TASL, TBC1D32, TBC1D8, TCF4, TCF7L2, TENT5A, TESC, TEX14, TFDP1, TFPI, TFRC, TGFB1, TGFBI, TGFBR2, TIAM1, TIGAR, TIPARP, TK1, TLE1, TLE4, TMEM131L, TMEM141, TMEM14B, TMEM14C, TMEM164, TMPO, TMSB10, TMSB4X, TNFAIP3, TNFAIP8, TNFRSF21, TNFSF13B, TNNI2, TOMM40, TOP2A, TOX, TPI1, TPK1, TPM2, TPM4, TPX2, TRERF1, TRIM2, TRIM24, TROAP, TSC22D3, TSPAN14, TSPOAP1, TTC27, TTC28, TTC7A, TTK, TTN, TUBA1A, TUBA1B, TUBA1C, TUBB, TUBB4B, TUBB6, TXNIP, TYMS, TYROBP, UBAC1, UBASH3B, UBE2C, UBE2E2, UBE2S, UBE2T, UGCG, UHRF1, UNG, UROD, UST, VASH2, VASP, VCL, VIM, VPREB1, WDHD1, WDR49, WDR62, WDR76, WRN, WWOX, XKR6, XRCC2, YBX1, ZBTB20, ZC3H12B, ZC4H2, ZCCHC7, ZEB1, ZEB2, ZFP36, ZFP36L1, ZFP36L2, ZFYVE28, ZGRF1, ZHX3, ZMYND8, ZNF331, ZNF367, ZNF438, ZNF704, ZNF804A, ZWINT
Column: 41588_2026_2751_MOESM4_ESM.xlsx-Table_S23_-_DEApDCP_IFNa_Active-Supplementary_Table_23_Differential_Gene_Expression_Analysis_-_IFNa-treated_MUT_vs_IFNa-treated_WT

Paper: PMC13754601 (part 15 of 19)
